Paper: PMC13615919
Source: Rummagene, which extracts columns of genes from supplementary tables. Genes are given as human symbols even where the study used another organism, and not in the table's order.

Column: v1.xml-Table_1-Gene
Genes (5): APC, FGFR4, JAK1, NOTCH3, TSC1
